Paper: PMC3804284
Gene lists read by software from the paper's tables and supplementary files (Rummagene). Names were converted to human gene symbols, whatever the organism studied; row order is not kept.

Column: AD2013-827254.nxml--Name
Caption: [17] (Figure 3). The main CD molecules expressed by B cells are summarized in **Table 2**  Cell surface CD molecules that are preferentially expressed by B cellsCD19CD20CD21CD22CD23CD24CD40CD72CD79a,b
Genes (7): CD24, CD19, CR2, CD40, CD22, CD72, FCER2
